Gene lists read by software from the paper's tables and supplementary files (Rummagene). Names were converted to human gene symbols, whatever the organism studied; row order is not kept.

Genes (9): PINK1, OPA1, MPST, BNIP3L, FIS1, MFN1, TOMM20, MFN2, CBS
Column: biomolecules-15-01197.nxml-Table_A1-Protein_Target

Paper: PMC12384692
